Paper: PMC5752447
Source: Rummagene, which extracts columns of genes from supplementary tables. Genes are given as human symbols even where the study used another organism, and not in the table's order.

Column: oncotarget-08-108316.nxml--Gene_Name
Caption: From the 1,055 DEGs for HeyA8, we identified 1**6**  PAX8 putative enhancer regulatory targetsp-valueANKRD1VASNIL1BPAX8CLIC3HIST2H2AA3AJAP1SLC26A2HIST1H2BKGCLMHIST2H2AA4MXD4ELFN2RRAS2CTSL2SLC25A15HIST2H2ACATOX1CASP1S100A13EVI5LCEP55UBA7CHAF1ASKA3SH3BGRL3PTPRFS100A6NRP1EHD2XPO4RHOCKIAA1539JARID2CASP4TROAPDUSP28SEPW1FEN1ACAA2MPHOSPH8POLR3KFOXM1NUP210POLD1CHTF18CDCA5DSCC1FRAT2GPRIN1ZNF259FANCGOIP5M6PRBP1
Genes (9): PAX6, PAX9, PAX8, PAX7, PAX4, PAX2, PAX1, PAX3, PAX5

Column: oncotarget-08-108316.nxml--Motif_Factor
Genes (16): KLF14, PAX9, NFYA, SP1, FOS, KLF5, TEAD1, JUNB, PAX2, PAX1, PAX5, PAX6, NFIA, GMEB2, JUND, TEAD3

Column: oncotarget-08-108316.nxml--HeyA8
Genes (16): IL11, IL13RA2, SCD, LPXN, PAX8, MACROH2A2, SLC7A5, CXCL8, FAM167A, SCG5, TGFBI, DCDC2, IL1B, CDH5, STC1, HNRNPLL

Column: oncotarget-08-108316.nxml--Unnamed_3
Genes (12): APBB1IP, CYP4F11, CDH17, EMP1, KRT8, MMP7, KRT24, ANKRD1, STK32B, THY1, SPON1, SAMD5

Column: oncotarget-08-108316.nxml--Unnamed_0
Genes (14): STC1, H2AC19, H2AC18, TGFBR2, AJAP1, PRSS23, H2BC12, SAT1, H2AC20, SIRPA, ANKRD1, PAX8, VASN, LRRN4

Column: oncotarget-08-108316.nxml--Gene_Symbol
Genes (54): H2AC18, NUP210, ATOSB, MXD4, H2BC12, POLD1, ELFN2, EHD2, NRP1, ATOX1, CEP55, TROAP, PTPRF, H2AC19, SH3BGRL3, OIP5, DUSP28, FOXM1, MPHOSPH8, FRAT2, CASP4, JARID2, GPRIN1, S100A6, FANCG, GCLM, ANKRD1, CASP1, UBA7, CHTF18, SELENOW, H2AC20, CDCA5, DSCC1, ACAA2, EVI5L, RHOC, SKA3, ZPR1, S100A13, SLC26A2, POLR3K, CTSV, SLC25A15, RRAS2, FEN1, IL1B, CHAF1A, XPO4, CLIC3, PAX8, PLIN3, VASN, AJAP1

Column: oncotarget-08-108316-s002.xlsx-ST2-Supplementary_Table_2_Gene_expression_probes_The_following_probes_were_used_for_targeted_gene_expression_analyses_Life_Technologies
Caption: and relative expression calculated using the ∆∆Ct method. Probe information can be found in **Supplementary Table 2**
Genes (8): STC1, VASN, PAX8, ACTB, PRSS23, AJAP1, GAPDH, ANKRD1
